Gene lists read by software from the paper's tables and supplementary files (Rummagene). Names were converted to human gene symbols, whatever the organism studied; row order is not kept.

Genes (5): CDH17 ERBB2 ERBB3 HGF MET
Column: molecules-25-04621.nxml--Target
Caption: growth factor (HGF [11]), and the mesenchymal-epithelial transition factor (MET) [10]. As shown in **Table 1**  Radiolabeled antibodies used in molecular imaging of gastric tumorsMG7PD-1CDH17HER2trastuzumabtrastuzumabpertuzumabHER3HGFMET

Paper: PMC7587187
